Source: Rummagene, which extracts columns of genes from supplementary tables. Genes are given as human symbols even where the study used another organism, and not in the table's order.

Genes (326): ACER1, ACKR2, ACO1, ADAM10, AGO3, AGO4, AGT, AHR, AICDA, AJUBA, AKT1, ANXA1, ANXA7, APC, AR, ARNT2, ATF4, ATN1, ATP6AP2, BAZ1A, BCAN, BDNF, BGLAP, BLOC1S5, BMI1, BMP2, BMP7, BRD4, BTNL2, CAST, CBX4, CBX5, CBX7, CCHCR1, CCN2, CCN4, CCND3, CD164, CD40LG, CDH1, CDK11B, CDKN1B, CDKN2A, CDKN3, CDX2, CEBPB, CFP, CIITA, CLCA2, CLEC2D, COL11A1, COLQ, COMMD3-BMI1, CPE, CSF2, CSF3, CTCF, CTNND1, CTSG, CXCR4, CYP11B1, CYP1A1, CYP1A2, CYP1B1, DACH1, DDI2, DDIT3, DEF6, DICER1, DIO3, DNASE2, DNMT3B, DSG2, ECI1, EDNRA, EGFR, EGR1, EHMT2, EIF2AK2, EP300, EPAS1, ERBB2, ERG, ESR1, ESR2, ETV5, EZH2, F2, F2R, FADD, FANCC, FERMT2, FGF2, FGF5, FLT3LG, FMR1, FNIP1, FOS, FOXC2, FOXO1, FOXO3, FOXO4, FOXP1, FRMD6, FZD9, GAB3, GALNT3, GALNT6, GATA1, GATA3, GATA4, GATA6, GDF2, GLI1, GLIS3, GMNN, GNRH1, GPR174, GPR34, GRP, HES1, HGF, HIF1A, HIP1, HLA-G, HMGA2, HNRNPA2B1, HOXA10, HOXD3, HRAS, HRG, HTT, ID2, IFNA2, IFNAR2, IFNB1, IFNG, IFNL4, IGF1R, IGFBP2, IL10RA, IL19, IL1B, IL2, IL27, IL33R, IL4, IL6, INSR, IRF3, IRF5, IRF7, IRF8, IRS1, ISL1, ITGB1, KAT6A, KDM3A, KDM3B, KDM6B, KIF1B, KIT, KLF2, KLF4, KRAS, KRT14, LCP2, LDB1, LEF1, LMO2, LMTK3, LPAR5, MAPK1, MAPKAP1, MBNL2, MBNL3, MECP2, MEIS1, MIA, MSGN1, MSMB, MYC, MYO5A, NAMPT, NAP1L2, NCOA4, NEFH, NET1, NEUROG2, NEUROG3, NFAT5, NFE2L2, NFKBIA, NFKBIB, NKX2-1, NKX2-2, NKX2-3, NLGN2, NMNAT1, NOTCH1, NPAS3, NPS, NQO1, NRAS, NSUN6, OGA, OMP, OSMR, PAK4, PATZ1, PAX7, PBX3, PCGF6, PCSK2, PDCD1, PDLIM2, PDX1, PELP1, PGR, PHF21A, PIAS2, PKD1, PLA2G2D, PLPP3, PLXNB1, PML, PNPLA1, PNPT1, POU4F1, POU5F1, PPIF, PPP2R5E, PRDM1, PRIMA1, PRKAA1, PRKAA2, PRKAG3, PRKCD, PTBP3, RANBP2, RARA, RARB, RARG, RASSF1, RBM17, REST, RETNLB, RFX5, RGCC, RLIM, RNASEH2A, RNF14, RNF19A, RPLP2, RPS19, RPS4Y1, RTKN, RUNX1, RUVBL1, S100B, SAV1, SCNN1G, SELP, SELPLG, SERPINH1, SF3B2, SH3KBP1, SIM1, SIRT1, SIX1, SLC32A1, SLC9A3, SMAD2, SMARCA4, SNCA, SOCS1, SOD1, SOX1, SOX2, SOX3, SOX4, SOX7, SPDEF, SPI1, ST6GAL1, STAG1, STAMBP, STAP2, STAT1, STAT2, STAT3, STK40, SUZ12, TASP1, TCF12, TERT, TET2, TFAP2C, TFAP4, TFEC, TGFB1, TGFB1I1, TGFB3, TGFBR2, TGM2, TLL1, TLR4, TLX1, TLX3, TNF, TNFSF13B, TOPBP1, TRHR, TRIM24, TWIST1, TYR, TYROBP, UBQLN1, USP22, ZBTB16, ZEB1, ZFP57, ZG16B, ZNF148, ZNF217, ZNF281
Column: 41598_2021_96321_MOESM4_ESM.xlsx-UR_Organoids_Aging-2000-2021_QIAGEN_All_rights_reserved
Caption: most between in vivo and in vitro (Fig. 3a, Supplementary Fig. S4b and Table **S3**)  Supplementary Information 4

Genes (331): ACIN1, ACKR2, ACKR4, ACVR1B, ACVR2A, ADGRE5, AIM2, AIMP1, AKT1, ALAS2, ANXA11, APLN, APOA1, APOA2, APOA4, APOBEC3F, APOBEC3G, AQP9, ARHGDIB, ATP6V0A2, AZU1, BCAR1, BCL10, BCL2, BLNK, BNIP3, BNIP3L, BST1, BST2, C1QBP, C2, C5AR1, CADM1, CALCA, CARTPT, CCL18, CCL19, CCL2, CCL20, CCL21, CCL22, CCL23, CCL24, CCL25, CCL26, CCL27, CCL4, CCL5, CCR1, CCR2, CCR4, CCR5, CCR6, CCR8, CCR9, CD164, CD1D, CD2, CD22, CD24, CD274, CD276, CD28, CD34, CD3D, CD3E, CD4, CD40LG, CD47, CD7, CD74, CD79A, CD79B, CD83, CD86, CD96, CDC42, CDK6, CEACAM8, CEBPB, CEBPG, CFHR1, CHST4, CHUK, CIITA, CKLF, CLEC7A, CMKLR1, CNIH1, CNR2, COLEC12, CRHR1, CRTAM, CSF1, CST7, CTLA4, CTSC, CTSE, CTSG, CTSS, CTSW, CX3CL1, CXCL12, CXCL13, CXCL8, CXCR2, CXCR4, DCSTAMP, DEFA1, DEFB1, DEFB103A, DEFB118, DEFB127, DEFB4A, DMBT1, DOCK2, DPP4, DPP8, DYRK3, EBI3, ELF4, ELP1, ERAP2, EREG, ETS1, FCAR, FCGR1A, FCGR2B, FCGR3A, FCGR3B, FCGRT, FCN1, FCN2, FOXO3, FOXP3, FTH1, FYB1, FYN, GBP2, GEM, GLMN, GPI, GPR183, GPR65, GTPBP1, GZMA, HAMP, HCLS1, HDAC4, HDAC5, HDAC7, HDAC9, HELLS, HLA-DRB3, HRH2, ICOSLG, IFI16, IFI6, IFITM2, IFITM3, IFNK, IFNL1, IFNLR1, IGSF6, IK, IKBKG, IL10, IL10RB, IL12A, IL12B, IL15, IL16, IL17A, IL17B, IL18, IL18BP, IL1R2, IL2, IL21, IL27, IL27RA, IL2RA, IL2RG, IL31RA, IL32, IL4, IL4R, IL6, IL6R, IL6ST, IL7, IL7R, INHA, INHBA, INS, IRAG2, IRF8, ITGB2, JAG2, KAT6A, KAT8, KIR2DL1, KIR2DL3, KIRREL3, KMT2A, KRT1, LAT, LAT2, LAX1, LCK, LCP2, LDB1, LIG1, LIG3, LILRB2, LST1, LTB4R, LTF, LY75, LY86, LYN, MADCAM1, MAFB, MAL, MALT1, MAP3K7, MAP4K1, MAP4K2, MBL2, MBP, MIA3, MLF1, MMP9, MNX1, MR1, MS4A1, MS4A2, MYH9, NCF4, NCK1, NCK2, NCOA6, NCR1, NFAM1, NFIL3, NHEJ1, NLRC3, NOTCH2, NOTCH4, OPRD1, OPRK1, PAX5, PDCD1, PF4, POU2AF1, POU2F2, PRELID1, PREX1, PRG3, PRKRA, PRL, PSMB10, PTAFR, PTGDR2, PTGER4, PTPRC, PYDC1, RAB3D, RAG1, RASGRP4, RFX1, RGS1, RPS19, RSAD2, RUNX1, S1PR4, SAA1, SART1, SCG2, SCIN, SECTM1, SEMA3C, SEMA4D, SEMA7A, SFTPD, SIRPG, SIT1, SKAP1, SLA2, SNRK, SOCS5, SOD1, SP2, SPACA3, SPI1, SPINK5, ST6GAL1, SYK, TAPBP, TARBP2, TBX1, TCF12, TCF7, TENM1, TGFB1, TGFB2, THY1, TLR4, TLR7, TLR8, TNFAIP1, TNFRSF14, TNFRSF4, TNFSF13, TPD52, TRAF2, TRAF6, TRAT1, TREM1, TREM2, TRIM22, UBE2N, VIPR1, VTN, WAS, XBP1, YTHDF2, ZAP70, ZBTB16, ZEB1, ZNF675
Column: 41598_2021_96321_MOESM2_ESM.xlsx-IMMUNE_SYSTEM_PROCESS-IMMUNE_SYSTEM_PROCESS
Caption: PC2, representing 13% of variance, showed compartment-related transcriptional differences (Fig. 1b,c and Supplementary Fig. **S1**)  Supplementary Information 2

Genes (15): CYP51A1, DHCR7, FDFT1, FDPS, HMGCR, HMGCS1, IDI1, LSS, MSMO1, MVD, MVK, NSDHL, PMVK, SC5D, SQLE
Column: 41598_2021_96321_MOESM2_ESM.xlsx-WP_CHOLESTEROL_BIOSYNTHESIS_PAT-WP_CHOLESTEROL_BIOSYNTHESIS_PATHWAY
Caption: PC2, representing 13% of variance, showed compartment-related transcriptional differences (Fig. 1b,c and Supplementary Fig. **S1**)  Supplementary Information 2

Genes (47): ADH1A, ADH1B, ADH1C, ADH4, ADH6, ADH7, AKR1B1, AKR1B10, AKR1B15, AKR1C3, ALDH1A1, ALDH1A2, ALDH1A3, AWAT2, BCO1, CYP1A1, CYP1A2, CYP1B1, CYP27C1, CYP2C8, CYP2D6, CYP3A4, CYP3A5, CYP3A7, DGAT1, DGAT2, DHRS13, DHRS3, DHRS9, LIPE, LRAT, PLB1, PNPLA2, PNPLA4, RBP4, RDH10, RDH11, RDH12, RDH13, RDH14, RDH16, RDH5, RDH8, RETSAT, RPE65, SDR16C5, TTR
Column: 41598_2021_96321_MOESM2_ESM.xlsx-GO_RETINOL_METABOLIC_PROCESS-GO_RETINOL_METABOLIC_PROCESS
Caption: PC2, representing 13% of variance, showed compartment-related transcriptional differences (Fig. 1b,c and Supplementary Fig. **S1**)  Supplementary Information 2

Genes (997): AASS, ABCB11, ABCC4, ABCD1, ABCD2, ABCD3, ABCD4, ACAA1, ACAA2, ACACB, ACAD10, ACAD11, ACAD8, ACAD9, ACADL, ACADM, ACADS, ACADSB, ACADVL, ACAT1, ACAT2, ACO1, ACO2, ACOT8, ACOX1, ACOX2, ACOX3, ACOXL, ACSM1, ACSS1, ACSS2, ACTN3, ADGRF5, ADH1A, ADH1B, ADH1C, ADH4, ADH5, ADH6, ADH7, ADHFE1, ADI1, ADIPOQ, ADIPOR1, ADIPOR2, ADO, ADPGK, ADRB3, ADSL, AFG1L, AGL, AGMO, AGPS, AIFM1, AIFM2, AIFM3, AKR1A1, AKR1B1, AKR1B10, AKR1B15, AKR1C1, AKR1C2, AKR1C3, AKR1C4, AKR1C8, AKR1D1, AKR1E2, AKR7A2, AKR7A3, AKR7L, AKT1, AKT2, ALDH16A1, ALDH18A1, ALDH1A1, ALDH1A2, ALDH1A3, ALDH1B1, ALDH1L1, ALDH1L2, ALDH2, ALDH3A1, ALDH3A2, ALDH3B1, ALDH3B2, ALDH4A1, ALDH5A1, ALDH6A1, ALDH7A1, ALDH8A1, ALDH9A1, ALDOA, ALDOB, ALDOC, ALKBH1, ALKBH2, ALKBH3, ALKBH4, ALKBH5, ALKBH6, ALKBH7, ALKBH8, ALOX12, ALOX12B, ALOX15, ALOX15B, ALOX5, ALOXE3, AMACR, AOC1, AOC2, AOC3, AOX1, APEX1, APOA1, APOA2, APOD, APPL2, ASPDH, ASPH, ASPHD1, ASPHD2, ATP5F1D, AUH, BBOX1, BCKDHA, BCKDHB, BCO1, BCO2, BDH1, BDH2, BID, BLOC1S1, BLVRA, BLVRB, BMP2, BNIP3, BPGM, C5orf63, CALM1, CAT, CAVIN3, CBFA2T3, CBR1, CBR3, CBR4, CBS, CCNB1, CCS, CDK1, CDO1, CH25H, CHCHD4, CHDH, CIAPIN1, CISD1, CNR1, COA6, COQ10A, COQ10B, COQ6, COQ7, COQ9, COX10, COX11, COX15, COX4I1, COX4I2, COX5A, COX5B, COX6A1, COX6A2, COX6B1, COX6C, COX7A1, COX7A2, COX7A2L, COX7B, COX7B2, COX7C, COX8A, COX8C, COXFA4, COXFA4L2, COXFA4L3, CP, CPOX, CPT1A, CPT1B, CPT1C, CPT2, CRAT, CROT, CRYL1, CRYM, CRYZ, CRYZL1, CS, CTBP1, CTBP2, CYB561, CYB561A3, CYB561D1, CYB561D2, CYB5A, CYB5B, CYB5R1, CYB5R2, CYB5R3, CYB5R4, CYB5R5, CYBA, CYBB, CYBRD1, CYC1, CYCS, CYGB, CYP11A1, CYP11B1, CYP11B2, CYP17A1, CYP19A1, CYP1A1, CYP1A2, CYP1B1, CYP20A1, CYP21A2, CYP24A1, CYP26A1, CYP26B1, CYP26C1, CYP27A1, CYP27B1, CYP27C1, CYP2A13, CYP2A6, CYP2A7, CYP2B6, CYP2C18, CYP2C19, CYP2C8, CYP2C9, CYP2D6, CYP2D7, CYP2E1, CYP2F1, CYP2J2, CYP2R1, CYP2S1, CYP2U1, CYP2W1, CYP39A1, CYP3A4, CYP3A43, CYP3A5, CYP3A7, CYP46A1, CYP4A11, CYP4A22, CYP4B1, CYP4F11, CYP4F12, CYP4F2, CYP4F22, CYP4F3, CYP4F8, CYP4V2, CYP4X1, CYP4Z1, CYP51A1, CYP7A1, CYP7B1, CYP8B1, D2HGDH, DAO, DBH, DCT, DCXR, DDO, DECR1, DECR2, DEGS1, DEGS2, DERA, DGAT2, DHCR24, DHCR7, DHDH, DHFR, DHFR2, DHODH, DHRS1, DHRS11, DHRS12, DHRS13, DHRS2, DHRS3, DHRS4, DHRS4L2, DHRS7, DHRS7B, DHRS7C, DHRS9, DHRSX, DHTKD1, DIO1, DIO2, DIO3, DLAT, DLD, DLST, DMGDH, DNAJC10, DNAJC15, DNAJC24, DOHH, DPYD, DUOX1, DUOX2, DUS1L, DUS2, DUS3L, DUS4L, DYRK2, ECH1, ECHDC1, ECHDC2, ECHS1, ECI1, ECI2, EGLN1, EGLN2, EGLN3, EHHADH, ENO1, ENO2, ENO3, ENOX1, ENOX2, ENPP1, EPM2AIP1, EPX, ERO1A, ERO1B, ESRRB, ETFA, ETFB, ETFBKMT, ETFDH, ETFRF1, ETHE1, F8, FA2H, FABP1, FABP3, FADS1, FADS2, FADS3, FADS6, FAHD1, FAR1, FAR2, FASN, FAXDC2, FDX1, FDX2, FDXR, FH, FLCN, FMO1, FMO2, FMO3, FMO4, FMO5, FOXK1, FOXK2, FOXRED1, FOXRED2, FRRS1, FTH1, FTHL17, FTMT, FTO, FXN, G6PC1, G6PD, GAA, GAPDH, GAPDHS, GBE1, GCDH, GCGR, GCK, GFER, GFOD1, GFOD2, GFPT1, GFPT2, GFUS, GLDC, GLRX, GLRX2, GLRX3, GLRX5, GLUD1, GLUD2, GLYR1, GMPR, GMPR2, GNAS, GNMT, GPD1, GPD2, GPHN, GPI, GPX1, GPX2, GPX3, GPX4, GPX5, GPX6, GPX7, GPX8, GRHPR, GRXCR1, GSK3A, GSK3B, GSR, GSTA1, GSTK1, GSTO1, GSTO2, GYG1, GYG2, GYS1, GYS2, H6PD, HAAO, HACL1, HACL2, HADH, HADHA, HADHB, HAO1, HAO2, HCCS, HEATR4, HEPH, HEPHL1, HGD, HIBADH, HIF1A, HIF1AN, HIGD1A, HIGD2A, HK1, HK2, HK3, HMGCR, HMOX1, HMOX2, HPD, HPDL, HPGD, HR, HSD11B1, HSD11B1L, HSD11B2, HSD17B1, HSD17B10, HSD17B11, HSD17B12, HSD17B13, HSD17B14, HSD17B2, HSD17B3, HSD17B4, HSD17B6, HSD17B7, HSD17B8, HSD3B1, HSD3B2, HSD3B7, HSDL1, HSDL2, HSPBAP1, HTATIP2, IDE, IDH1, IDH2, IDH3A, IDH3B, IDH3G, IDO1, IDO2, IFI30, IFNG, IGF1, IGF2, IL4, IL4I1, IL6ST, IMMP2L, IMPDH1, IMPDH2, INPP5K, INS, INSR, IREB2, IRS1, IRS2, ISCU, IVD, IYD, JMJD1C, JMJD4, JMJD6, JMJD7, KCNAB1, KCNAB2, KCNAB3, KDM1A, KDM1B, KDM2A, KDM2B, KDM3A, KDM3B, KDM4A, KDM4B, KDM4C, KDM4D, KDM4E, KDM5A, KDM5B, KDM5C, KDM5D, KDM6A, KDM6B, KDM7A, KDM8, KDSR, KHK, KIAA1191, KL, KMO, L2HGDH, LACC1, LBR, LDHA, LDHAL6A, LDHAL6B, LDHB, LDHC, LDHD, LEP, LEPR, LIPF, LONP2, LOX, LOXHD1, LOXL1, LOXL2, LOXL3, LOXL4, LPO, LYRM7, MAOA, MAOB, MAPK14, MC4R, MCAT, MDH1, MDH1B, MDH2, ME1, ME2, ME3, MECP2, MECR, MFSD2A, MGST1, MGST2, MGST3, MICAL1, MICAL2, MICAL3, MIOX, MLYCD, MMACHC, MOXD1, MPO, MRAP2, MSMO1, MSRA, MSRB1, MSRB2, MSRB3, MT-CO1, MT-CO2, MT-CO3, MT-CYB, MT-ND1, MT-ND2, MT-ND3, MT-ND4, MT-ND4L, MT-ND5, MT-ND6, MT3, MTARC1, MTARC2, MTFR1, MTFR1L, MTFR2, MTHFD1, MTHFD1L, MTHFD2, MTHFD2L, MTHFR, MTOR, MTRR, MYBBP1A, MYC, NCF1, NCF2, NCF4, NDOR1, NDUFA1, NDUFA10, NDUFA11, NDUFA12, NDUFA13, NDUFA2, NDUFA3, NDUFA5, NDUFA6, NDUFA7, NDUFA8, NDUFA9, NDUFAB1, NDUFAF1, NDUFAF2, NDUFAF5, NDUFB1, NDUFB10, NDUFB11, NDUFB2, NDUFB3, NDUFB4, NDUFB5, NDUFB6, NDUFB7, NDUFB8, NDUFB9, NDUFC1, NDUFC2, NDUFC2-KCTD14, NDUFS1, NDUFS2, NDUFS3, NDUFS4, NDUFS5, NDUFS6, NDUFS7, NDUFS8, NDUFV1, NDUFV2, NDUFV3, NFATC4, NHLRC1, NLRP11, NNT, NOA1, NOP53, NOS1, NOS2, NOS3, NOX1, NOX3, NOX4, NOX5, NOXRED1, NQO1, NQO2, NR1D1, NR4A3, NSDHL, NXN, OGDH, OGDHL, OGFOD1, OGFOD2, OGFOD3, OXA1L, OXNAD1, OXR1, P3H1, P3H2, P3H3, P4HA1, P4HA2, P4HA3, P4HB, P4HTM, PAH, PAM, PANK2, PAOX, PARK7, PASK, PCBD1, PCBD2, PCDH12, PCYOX1, PCYOX1L, PDHA1, PDHA2, PDHB, PDIA2, PDIA3, PDIA4, PDIA5, PDIA6, PDK4, PDPR, PECR, PEDS1, PER2, PEX13, PEX2, PEX7, PFKL, PFKM, PFKP, PGAM1, PGAM2, PGD, PGK1, PGLS, PGM1, PGM2, PGM2L1, PHF2, PHF8, PHGDH, PHKA1, PHKA2, PHKB, PHKG1, PHKG2, PHLDA2, PHYH, PHYHD1, PID1, PIK3CA, PINK1, PIPOX, PIR, PKLR, PKM, PLA2G7, PLIN5, PLOD1, PLOD2, PLOD3, PNPO, PNPT1, POLG2, POMC, POR, PPARA, PPARD, PPARG, PPARGC1A, PPOX, PPP1CA, PPP1CB, PPP1CC, PPP1R1A, PPP1R2, PPP1R2B, PPP1R3A, PPP1R3B, PPP1R3C, PPP1R3D, PPP1R3E, PPP1R3F, PPP1R3G, PRDM16, PRDX1, PRDX2, PRDX3, PRDX4, PRDX5, PRDX6, PRELID1, PRKAA1, PRKAG2, PRKAG3, PRLH, PRODH, PRODH2, PRXL2A, PRXL2B, PRXL2C, PTGES, PTGES2, PTGIS, PTGR1, PTGR2, PTGR3, PTGS1, PTGS2, PTH, PXDN, PXDNL, PYCR1, PYCR2, PYCR3, PYGB, PYGL, PYGM, PYROXD1, PYROXD2, QDPR, QSOX1, QSOX2, RB1CC1, RBKS, RDH10, RDH11, RDH12, RDH13, RDH14, RDH16, RDH5, RDH8, RETSAT, RFESD, RIOX1, RIOX2, RNLS, RPE, RPE65, RPEL1, RPIA, RRM1, RRM2, RRM2B, RSAD1, RSBN1, RSBN1L, RTN4IP1, RUBCNL, SARDH, SC5D, SCCPDH, SCD, SCD5, SCO2, SCP2, SDHA, SDHAF2, SDHAF4, SDHB, SDHC, SDHD, SDR16C5, SDR39U1, SDR42E1, SDR42E2, SDR9C7, SELENBP1, SELENOF, SELENOM, SELENON, SELENOS, SELENOT, SESN1, SESN2, SESN3, SH3BGRL3, SHMT2, SHPK, SIRT3, SIRT4, SLC25A10, SLC25A12, SLC25A13, SLC25A14, SLC25A17, SLC25A18, SLC25A22, SLC25A23, SLC25A25, SLC27A2, SLC27A5, SMOX, SNCA, SOD1, SOD2, SOD3, SORBS1, SORD, SOX9, SPR, SQLE, SQOR, SRD5A1, SRD5A2, SRD5A3, SRXN1, STAB1, STAB2, STBD1, STEAP1, STEAP2, STEAP3, STEAP4, STK40, SUCLA2, SUCLG1, SUCLG2, SUMF1, SUOX, SURF1, TALDO1, TBXAS1, TDG, TDO2, TECR, TECRL, TET1, TET2, TET3, TH, TIGAR, TKT, TM7SF2, TMLHE, TMX1, TMX2, TMX3, TMX4, TP53, TP53I3, TPH1, TPH2, TPI1, TPO, TRABD2A, TRABD2B, TRAP1, TREX1, TRMT9B, TSTD1, TTC19, TWIST1, TXN, TXN2, TXNDC12, TXNDC17, TXNDC8, TXNL1, TXNRD1, TXNRD2, TXNRD3, TYR, TYRP1, TYSND1, TYW1, TYW1B, TYW5, UCN, UEVLD, UGDH, UGP2, UQCC3, UQCR10, UQCR11, UQCRB, UQCRC1, UQCRC2, UQCRFS1, UQCRH, UQCRHL, UQCRQ, UTY, VAT1, VAT1L, VCAM1, VCP, VKORC1, VKORC1L1, WDR93, WWOX, XDH
Column: 41598_2021_96321_MOESM2_ESM.xlsx-GO_OXIDATION_REDUCTION_PROCESS-GO_OXIDATION_REDUCTION_PROCESS
Caption: PC2, representing 13% of variance, showed compartment-related transcriptional differences (Fig. 1b,c and Supplementary Fig. **S1**)  Supplementary Information 2

Genes (1413): A3GALT2, A4GALT, AACS, AADAC, AASDH, ABCA1, ABCA2, ABCA4, ABCB11, ABCB4, ABCD1, ABCD2, ABCD3, ABCD4, ABCG1, ABHD1, ABHD12, ABHD12B, ABHD15, ABHD16A, ABHD16B, ABHD2, ABHD3, ABHD4, ABHD5, ABHD6, ABHD8, ABO, ACAA1, ACAA2, ACACA, ACACB, ACAD10, ACAD11, ACAD8, ACAD9, ACADL, ACADM, ACADS, ACADSB, ACADVL, ACAT1, ACAT2, ACBD3, ACBD5, ACER1, ACER2, ACER3, ACHE, ACLY, ACOT1, ACOT11, ACOT12, ACOT2, ACOT4, ACOT6, ACOT7, ACOT8, ACOX1, ACOX2, ACOX3, ACOXL, ACP6, ACSBG1, ACSBG2, ACSF2, ACSF3, ACSL1, ACSL3, ACSL4, ACSL5, ACSL6, ACSM1, ACSM2A, ACSM2B, ACSM3, ACSM4, ACSM5, ACSM6, ACSS1, ACSS2, ADGRF5, ADH1A, ADH1B, ADH1C, ADH4, ADH5, ADH6, ADH7, ADIPOQ, ADIPOR1, ADIPOR2, ADM, ADORA1, ADRA2A, ADTRP, AFP, AGAP2, AGK, AGMO, AGPAT1, AGPAT2, AGPAT3, AGPAT4, AGPAT5, AGPS, AGRN, AGT, AGTR1, AIG1, AJUBA, AKR1B1, AKR1B10, AKR1B15, AKR1C1, AKR1C2, AKR1C3, AKR1C4, AKR1D1, AKT1, AKT2, ALAS1, ALDH1A1, ALDH1A2, ALDH1A3, ALDH3A2, ALDH3B1, ALDH3B2, ALDH8A1, ALG1, ALG10, ALG10B, ALG11, ALG12, ALG13, ALG14, ALG2, ALG3, ALG6, ALG8, ALG9, ALKBH7, ALOX12, ALOX12B, ALOX15, ALOX15B, ALOX5, ALOX5AP, ALOXE3, ALPI, AMACR, AMBRA1, ANG, ANGPTL3, ANGPTL4, ANGPTL8, ANKRD1, ANXA1, AOAH, APOA1, APOA2, APOA4, APOA5, APOB, APOBEC1, APOBR, APOC1, APOC2, APOC3, APOC4, APOD, APOE, APOF, APOH, APOL1, APOL2, APOL4, APOL5, APOM, APP, APPL2, ARF1, ARF3, ARSA, ARV1, ASAH1, ASAH2, ASAH2B, ASPG, ASXL3, ATG14, ATM, ATP1A1, ATP5F1A, ATP5F1B, ATP6V1B1, ATP8B1, AUH, AVIL, AVP, AVPR1A, AWAT1, AWAT2, B3GALNT1, B3GALT1, B3GALT2, B3GALT4, B3GNT5, B4GALNT1, B4GALNT2, B4GALT3, B4GALT4, B4GALT5, B4GALT6, BAAT, BAX, BBS4, BCL11B, BCO1, BCO2, BDH2, BMP2, BMP5, BMP6, BMX, BPNT1, BPNT2, BRCA1, BSCL2, BTN2A1, C1QTNF2, C3, CACNA1H, CAPN2, CARM1, CAT, CAV1, CAV3, CBR1, CBR4, CCDC3, CCDC71L, CCKBR, CCL19, CCL21, CCN1, CCR7, CD19, CD36, CD74, CD81, CDC42, CDIPT, CDK4, CDS1, CDS2, CEACAM1, CEBPA, CEL, CEPT1, CERK, CERKL, CERS1, CERS2, CERS3, CERS4, CERS5, CERS6, CERT1, CES1, CES2, CES3, CES4A, CES5A, CETP, CFTR, CGA, CH25H, CHAT, CHD9, CHKA, CHKB, CHPT1, CHRM5, CIDEA, CISH, CLCN2, CLN3, CLN6, CLN8, CLPS, CLPSL1, CLPSL2, CLU, CNBP, CNEP1R1, CNR1, COMT, COQ2, CPNE1, CPNE3, CPNE6, CPNE7, CPS1, CPT1A, CPT1B, CPT1C, CPT2, CPTP, CRABP1, CRABP2, CRAT, CREB1, CREBBP, CREBL2, CREM, CRH, CRK, CRKL, CRLS1, CROT, CRPPA, CRTC3, CRYL1, CSF1R, CSNK1G2, CSNK2A1, CSNK2A2, CSNK2B, CTDNEP1, CTSA, CUBN, CWH43, CYB5R1, CYB5R2, CYB5R3, CYGB, CYP11A1, CYP11B1, CYP11B2, CYP17A1, CYP19A1, CYP1A1, CYP1A2, CYP1B1, CYP21A2, CYP24A1, CYP26A1, CYP26B1, CYP26C1, CYP27A1, CYP27B1, CYP27C1, CYP2A13, CYP2A6, CYP2A7, CYP2B6, CYP2C18, CYP2C19, CYP2C8, CYP2C9, CYP2D6, CYP2D7, CYP2E1, CYP2F1, CYP2J2, CYP2R1, CYP2S1, CYP2U1, CYP2W1, CYP39A1, CYP3A4, CYP3A43, CYP3A5, CYP3A7, CYP46A1, CYP4A11, CYP4A22, CYP4F11, CYP4F12, CYP4F2, CYP4F22, CYP4F3, CYP4F8, CYP4V2, CYP51A1, CYP7A1, CYP7B1, CYP8B1, DAB2IP, DAGLA, DAGLB, DBI, DDHD1, DDHD2, DDX20, DECR1, DECR2, DEGS1, DEGS2, DGAT1, DGAT2, DGAT2L6, DGKA, DGKB, DGKD, DGKE, DGKG, DGKH, DGKI, DGKK, DGKQ, DGKZ, DHCR24, DHCR7, DHDDS, DHH, DHRS11, DHRS13, DHRS2, DHRS3, DHRS4, DHRS9, DISP3, DKK3, DKKL1, DLD, DNAJC15, DNAJC19, DOLK, DOLPP1, DPAGT1, DPEP1, DPEP2, DPM1, DPM2, DPM3, DRD3, EBP, EBPL, ECH1, ECHDC1, ECHDC2, ECHDC3, ECHS1, ECI1, ECI2, EDF1, EDN1, EDN2, EEF1A2, EFR3A, EFR3B, EGFR, EGR1, EHHADH, EIF6, ELOVL1, ELOVL2, ELOVL3, ELOVL4, ELOVL5, ELOVL6, ELOVL7, ENPP2, ENPP6, ENPP7, EPHA8, EPHX1, EPHX2, EPHX3, ERFE, ERG28, ERLIN1, ERLIN2, ESR1, ESYT1, ESYT2, ESYT3, ETFA, ETFB, ETFBKMT, ETFDH, ETNK1, ETNK2, ETNPPL, F2, FA2H, FAAH, FAAH2, FABP1, FABP12, FABP2, FABP3, FABP4, FABP5, FABP6, FABP7, FABP9, FADS1, FADS2, FADS3, FADS6, FAM135A, FAM135B, FAM3A, FAR1, FAR2, FASN, FAXDC2, FBXW7, FDFT1, FDPS, FDX1, FDX2, FDXR, FGF1, FGF19, FGF2, FGF21, FGF23, FGFR1, FGFR3, FGFR4, FGR, FHL2, FIG4, FITM1, FITM2, FLT1, FLT3, FMC1, FMO5, FPR2, FSHB, FUCA1, FUT2, FUT3, FUT5, FUT6, FUT7, G0S2, G6PC1, G6PD, GAL, GAL3ST1, GAL3ST2, GAL3ST3, GAL3ST4, GALC, GALR2, GATA6, GBA1, GBA2, GBA3, GBGT1, GC, GCDH, GDE1, GDPD1, GDPD2, GDPD3, GDPD4, GDPD5, GFI1, GGPS1, GGT1, GGT5, GHSR, GIP, GK, GK2, GK5, GLA, GLB1, GLIPR1, GLT6D1, GLTP, GLYATL2, GM2A, GNB3, GNPAT, GOLM1, GPAA1, GPAM, GPAT2, GPAT3, GPAT4, GPC1, GPC2, GPC3, GPC4, GPC5, GPC6, GPCPD1, GPD1, GPD1L, GPER1, GPIHBP1, GPLD1, GPR31, GPS2, GPX1, GPX4, GPX5, GRHL1, GSTA1, GSTM1, GSTM2, GSTM4, GSTP1, GSTZ1, H6PD, HACD1, HACD2, HACD3, HACD4, HACL1, HACL2, HADH, HADHA, HADHB, HAO1, HAO2, HCAR2, HDAC3, HDHD5, HDLBP, HELZ2, HEXA, HEXB, HINT2, HMGCL, HMGCLL1, HMGCR, HMGCS1, HMGCS2, HNF4A, HPGD, HPGDS, HSD11B1, HSD11B2, HSD17B1, HSD17B10, HSD17B11, HSD17B12, HSD17B13, HSD17B14, HSD17B2, HSD17B3, HSD17B4, HSD17B6, HSD17B7, HSD17B8, HSD3B1, HSD3B2, HSD3B7, HSPG2, HTD2, HTR2A, HTR2B, HTR2C, HTRA2, HYCC1, HYCC2, IAH1, ID2, IDH1, IDI1, IDI2, IFNG, IGFBP7, IL1B, IL1RN, IL4, IMPA1, IMPA2, INPP1, INPP4A, INPP4B, INPP5A, INPP5B, INPP5D, INPP5E, INPP5F, INPP5J, INPP5K, INPPL1, INS, INSIG1, INSIG2, IP6K1, IP6K2, IP6K3, IPMK, IRS1, IRS2, ISYNA1, ITGB8, ITPKA, ITPKB, ITPKC, IVD, JAZF1, KBTBD2, KDSR, KIT, KLF4, KPNB1, LACTB, LAMTOR1, LARGE1, LBR, LCAT, LCLAT1, LDAH, LDLR, LDLRAP1, LEP, LEPR, LGALS12, LGALS13, LGMN, LHB, LIAS, LIMA1, LIPA, LIPC, LIPE, LIPF, LIPG, LIPH, LIPI, LIPJ, LIPK, LIPM, LIPN, LIPT1, LMF1, LONP2, LPA, LPCAT1, LPCAT2, LPCAT3, LPCAT4, LPGAT1, LPIN1, LPIN2, LPIN3, LPL, LRAT, LRCOL1, LRP1, LRP10, LRP2, LRP5, LRP8, LSR, LSS, LTA4H, LTC4S, LYN, LYPLA1, LYPLA2, MACROH2A1, MALRD1, MAPK14, MAPK3, MBOAT1, MBOAT2, MBOAT4, MBOAT7, MBTPS1, MBTPS2, MCAT, MCEE, ME1, MECP2, MECR, MED1, MFSD2A, MGLL, MGST2, MGST3, MID1IP1, MIF, MLXIPL, MLYCD, MMAA, MMUT, MOGAT1, MOGAT2, MOGAT3, MORC2, MPDU1, MPPE1, MSMO1, MT3, MTM1, MTMR1, MTMR10, MTMR11, MTMR12, MTMR14, MTMR2, MTMR3, MTMR4, MTMR6, MTMR7, MTMR8, MTMR9, MTOR, MTTP, MVD, MVK, MYO5A, NAA40, NAAA, NAGA, NAPEPLD, NCEH1, NCOA1, NCOA2, NCOA6, NCOR1, NCOR2, NDUFAB1, NDUFS6, NEU1, NEU2, NEU3, NEU4, NFE2L1, NFKB1, NFYA, NFYB, NFYC, NKX1-1, NKX2-1, NKX2-3, NOD2, NPAS2, NPC1, NPC1L1, NPC2, NR0B1, NR0B2, NR1D1, NR1D2, NR1H2, NR1H3, NR1H4, NR1I2, NR1I3, NR4A3, NR5A1, NR5A2, NRBF2, NSDHL, NSMAF, NUDT19, NUDT7, NUS1, OC90, OCRL, OLAH, OMA1, OPA3, OPN1LW, OPN1MW, OPN1MW2, OPN1SW, ORMDL1, ORMDL2, ORMDL3, OSBP, OSBPL10, OSBPL1A, OSBPL2, OSBPL3, OSBPL5, OSBPL6, OSBPL7, OSBPL8, OSBPL9, OXSM, P2RX1, P2RX7, P2RY12, P3R3URF, PAFAH1B1, PAFAH1B2, PAFAH1B3, PAFAH2, PAM, PANK2, PBX1, PC, PCCA, PCCB, PCK1, PCK2, PCSK9, PCTP, PCYT1A, PCYT1B, PCYT2, PDE3A, PDE3B, PDGFA, PDGFB, PDGFRA, PDGFRB, PDK1, PDK2, PDK3, PDK4, PDP1, PDP2, PDPR, PDSS1, PDSS2, PDXDC1, PDXP, PECR, PEDS1, PEMT, PER2, PEX11A, PEX13, PEX2, PEX7, PGAP1, PGAP2, PGAP3, PGAP4, PGP, PGS1, PHB2, PHOSPHO1, PHYH, PI4K2A, PI4K2B, PI4KA, PI4KB, PIAS4, PIBF1, PIGA, PIGB, PIGC, PIGF, PIGG, PIGH, PIGK, PIGL, PIGM, PIGN, PIGO, PIGP, PIGQ, PIGS, PIGT, PIGU, PIGV, PIGW, PIGX, PIGY, PIGZ, PIK3C2A, PIK3C2B, PIK3C2G, PIK3C3, PIK3CA, PIK3CB, PIK3CD, PIK3CG, PIK3IP1, PIK3R1, PIK3R2, PIK3R3, PIK3R4, PIK3R5, PIK3R6, PIKFYVE, PIP4K2A, PIP4K2B, PIP4K2C, PIP4P1, PIP4P2, PIP5K1A, PIP5K1B, PIP5K1C, PIP5KL1, PISD, PITPNA, PITPNB, PITPNM1, PITPNM2, PITPNM3, PLA1A, PLA2G10, PLA2G12A, PLA2G12B, PLA2G15, PLA2G1B, PLA2G2A, PLA2G2C, PLA2G2D, PLA2G2E, PLA2G2F, PLA2G3, PLA2G4A, PLA2G4B, PLA2G4C, PLA2G4D, PLA2G4E, PLA2G4F, PLA2G5, PLA2G6, PLA2G7, PLAA, PLAAT1, PLAAT2, PLAAT3, PLAAT4, PLAAT5, PLAGL2, PLB1, PLBD1, PLBD2, PLCB1, PLCB2, PLCB3, PLCB4, PLCD1, PLCD3, PLCD4, PLCE1, PLCG1, PLCG2, PLCH1, PLCH2, PLCL1, PLCL2, PLCXD1, PLCXD2, PLCXD3, PLCZ1, PLD1, PLD2, PLD6, PLEK, PLEKHA1, PLEKHA2, PLEKHA3, PLEKHA4, PLEKHA8, PLIN1, PLIN2, PLIN5, PLP1, PLPP1, PLPP2, PLPP3, PLPP4, PLPP5, PLPP6, PLPPR1, PLPPR2, PLPPR3, PLPPR4, PLPPR5, PLSCR1, PLSCR3, PLTP, PM20D1, PMVK, PNLIP, PNLIPRP1, PNLIPRP2, PNLIPRP3, PNPLA1, PNPLA2, PNPLA3, PNPLA4, PNPLA5, PNPLA6, PNPLA7, PNPLA8, PON1, PON2, PON3, POR, PORCN, PPARA, PPARD, PPARG, PPARGC1A, PPM1L, PPP2CA, PPP2R1A, PPP2R5A, PPP4R3B, PPT1, PRDX6, PRKAA1, PRKAA2, PRKAB1, PRKAB2, PRKAG1, PRKAG2, PRKAG3, PRKAR2B, PRKCD, PRKCE, PRKD1, PRKD2, PRKD3, PRLH, PRLR, PROCA1, PROX1, PRPF19, PRXL2B, PSAP, PSAPL1, PTDSS1, PTDSS2, PTEN, PTGDS, PTGES, PTGES2, PTGES3, PTGIS, PTGR1, PTGR2, PTGR3, PTGS1, PTGS2, PTK2, PTK2B, PTPMT1, PTPN11, PTPN13, PTPRN2, PYURF, QKI, RAB14, RAB38, RAB4A, RAB5A, RAB7A, RACK1, RAN, RARRES2, RB1, RBL1, RBL2, RBP1, RBP2, RBP3, RBP4, RDH10, RDH11, RDH12, RDH13, RDH14, RDH16, RDH5, RDH8, REST, RETSAT, RFT1, RGL1, RGN, RHO, RLBP1, RORA, RORC, RPE65, RUBCN, RUBCNL, RUFY1, RXRA, SACM1L, SAMD8, SBF1, SC5D, SCAP, SCARB1, SCARF1, SCCPDH, SCD, SCD5, SCP2, SCP2D1, SCPEP1, SCT, SDC1, SDC2, SDC3, SDC4, SDR16C5, SDR42E1, SDR42E2, SEC14L2, SEL1L, SELENOI, SERAC1, SERINC1, SERINC2, SERINC3, SERINC4, SERINC5, SERPINA12, SERPINA3, SERPINA6, SESN2, SF1, SFTPB, SGMS1, SGMS2, SGPL1, SGPP1, SGPP2, SH3YL1, SHH, SIK1, SIN3A, SIN3B, SIRT1, SIRT2, SIRT3, SIRT4, SLA2, SLC16A1, SLC16A11, SLC22A13, SLC22A24, SLC22A4, SLC25A17, SLC27A1, SLC27A2, SLC27A3, SLC27A4, SLC27A5, SLC27A6, SLC35C1, SLC44A1, SLC44A2, SLC44A3, SLC44A4, SLC44A5, SLC45A3, SMARCD3, SMG1, SMPD1, SMPD2, SMPD3, SMPD4, SMPDL3B, SNAI1, SNAI2, SNX17, SOAT1, SOAT2, SOCS1, SOCS2, SOCS3, SOCS4, SOCS5, SOCS6, SOCS7, SOD1, SORBS1, SORL1, SOX9, SP1, SPHK1, SPHK2, SPNS2, SPP1, SPTLC1, SPTLC2, SPTLC3, SPTSSA, SPTSSB, SQLE, SRC, SRD5A1, SRD5A2, SRD5A3, SREBF1, SREBF2, ST3GAL2, ST3GAL4, ST3GAL5, ST3GAL6, ST6GALNAC3, ST6GALNAC4, ST6GALNAC5, ST6GALNAC6, ST8SIA1, ST8SIA2, ST8SIA3, ST8SIA4, ST8SIA5, ST8SIA6, STAR, STARD10, STARD3, STARD3NL, STARD4, STARD7, STAT5B, STOML2, STRA6, STS, STUB1, SULT1A1, SULT1A2, SULT1A3, SULT1A4, SULT1B1, SULT1E1, SULT2A1, SULT2B1, SULT4A1, SUMF1, SUMF2, SYNJ1, SYNJ2, TAMM41, TBL1X, TBL1XR1, TBXAS1, TECR, TECRL, TEK, TEX2, TGFB1, TGS1, TH, THEM4, THEM5, THNSL2, THRA, THRSP, TIAM2, TIPARP, TIPE3, TLCD3B, TM6SF2, TM7SF2, TMEM150A, TMEM38B, TMEM86B, TNF, TNFRSF1A, TNFRSF21, TPP1, TPRA1, TPTE, TPTE2, TREX1, TRIB3, TRPV1, TSPO, TSPOAP1, TTC39B, TTC7A, TTC7B, TTPA, TTR, TWIST1, TXNRD1, TYRP1, TYSND1, UCP3, UGCG, UGT1A1, UGT1A3, UGT1A7, UGT1A8, UGT1A9, UGT2B10, UGT2B11, UGT2B15, UGT2B17, UGT2B28, UGT2B7, UGT8, VAC14, VAPA, VAPB, VAV2, VAV3, VDR, VLDLR, WASHC1, WDR81, WDR91, WDTC1, WNT10B, WNT4, XBP1, YWHAH, ZBTB20, ZFP69, ZMPSTE24, ZNF202, ZP3, ZPBP2
Column: 41598_2021_96321_MOESM2_ESM.xlsx-GO_LIPID_METABOLIC_PROCESS-GO_LIPID_METABOLIC_PROCESS
Caption: PC2, representing 13% of variance, showed compartment-related transcriptional differences (Fig. 1b,c and Supplementary Fig. **S1**)  Supplementary Information 2

Genes (12): ABCA1, ABCA12, ABCA7, ABCG1, APOA1, APOA2, APOA4, APOA5, APOC1, APOC2, APOC3, APOE
Column: 41598_2021_96321_MOESM2_ESM.xlsx-GO_PHOSPHOLIPID_EFFLUX-GO_PHOSPHOLIPID_EFFLUX
Caption: PC2, representing 13% of variance, showed compartment-related transcriptional differences (Fig. 1b,c and Supplementary Fig. **S1**)  Supplementary Information 2

Paper: PMC8371140 (part 2 of 3)
